Paper: PMC12659537
Source: Rummagene, which extracts columns of genes from supplementary tables. Genes are given as human symbols even where the study used another organism, and not in the table's order.

Column: 13229_2025_690_MOESM2_ESM.xlsx-Sheet1-normality_analysis_by_Shapiro-Wilk_test_1
Genes (7): GRIA4, SYT1, DLG4, GRIA1, UBE3A, GRIA3, BDNF
